Paper: PMC4053102
Gene lists read by software from the paper's tables and supplementary files (Rummagene). Names were converted to human gene symbols, whatever the organism studied; row order is not kept.

Column: bcr3319-S1.XLS-Sheet1-Additional_file_1_Table_S1_Ets-binding_sites_in_NOS2-associated_gene_signature
Caption: is the only promoter element common to all 46 up-regulated genes [see Additional file **1**]  Additional file 1Table S1. Ets-binding sites in NOS2-associated gene signature. An Excel table listing the Ets-binding sites within the ER- NOS2 gene signature  Click here for file
Genes (23): ACE2, BBOX1, C1orf116, CDH3, CENPN, CHAC1, CLCN4, CST6, CWH43, CXCL8, CYP39A1, DEFB1, GABRE, GPER1, HSD17B2, IL1RAP, KLF5, KRT16, KRT6A, KRT6B, KYNU, LY6D, MUC7
